Paper: PMC13622252 (part 1 of 2)
Source: Rummagene, which extracts columns of genes from supplementary tables. Genes are given as human symbols even where the study used another organism, and not in the table's order.

Column: media-2.xlsx-Table_S9-Table_S9_Regulatory_elements_with_unique_states_in_chimpanzee_gorilla_or_human
Genes (1958): CENPC EBPL PLB1 LMO7 DAPK1 TPP2 ERMN OSBPL1A FSIP1 TRPC4AP USP48 DGCR2 TPBG ARG2 ADGRB3 GSPT1 SCUBE2 SPP1 RNASE10 SOX6 RNF103 AP4S1 INPPL1 EIF3L SERPINB10 SPATA7 MEAF6 RAP1A CPSF3 FECH TRIP10 E2F3 PIK3CG TRAP1 OTUD6B WARS1 LPP PHF21B TRIM36 PPP1R3D MRPS15 ST6GALNAC3 EBF1 ASAP1 TBC1D10A PPP1R13B KIAA0513 CRIM1 ESF1 TSNARE1 PPM1K NAPB EPC1 ZNF563 RGL1 PRRC2C IGF2R RAPGEF5 SLMAP ZNF780A JOSD2 PDE4C SUPT3H SIRT4 NIPAL2 RGS3 TAF5L MUC19 HSF2BP CTNNBIP1 WDFY2 DPYSL3 CCDC24 CNIH1 ATG13 PRKAR2B NDRG3 AHCYL1 SLC35D4 SMIM18 FAM216A COPB2 ACSS2 RFX7 TMEM168 FAM53C STX17 SGTB ING3 OXR1 TRIM5 CPEB3 ARNT LCLAT1 PGAP1 LRRFIP2 TSC22D1 MYH15 SNX27 BLMH CRTC3 ZNF398 LSM11 ARSB ETV5 HSPG2 PEA15 GLYATL1 MFHAS1 KLHDC9 CBLB RALGAPA2 SETD2 ERVFRD-1 WDR19 FOXO6 FMNL3 TOPBP1 INPP5B VWA8 SETD3 LETMD1 RAB27A PPA2 FAM114A1 GTF2B PAPLN MAP4K2 LIMK2 OSBPL6 OXCT1 KANSL1L IFI44 UGGT2 PIGC SCNN1G TCP11L1 LARS2 SLC2A9 KBTBD2 SNX13 ATF6B ASB1 TCERG1 VGLL4 IER5L SIDT2 G3BP2 ATG10 SLC4A4 ITPR2 FOXP2 RNF141 REXO5 ZNF32 OXSR1 VSX2 MYRIP RCOR1 P2RY6 POLK PDHB TNIP1 DOCK9 TEKT5 SIL1 NSD1 SCMH1 EIF4G2 NBEA PSMF1 RBM26 EGF EPS15 NUP58 EFCAB6 RAD17 KCNC4 IL5 SMARCAD1 BTBD9 CUX2 NFIA GAREM1 RARS2 PODXL2 ARHGEF3 SLC25A45 WWC2 CCDC73 POU2F1 RGS1 FSTL5 ACSL6 CTDSPL MKRN1 DNM3 SNAPC1 PLCL2 PHLDA1 FKBP4 PINX1 TNNI1 ANKH TTC39C MBTPS1 VDAC3 KIF15 GDNF TASP1 SETDB2 NVL RPLP1 ZNF613 DNAJC1 SAMD12 PDGFD LRRC7 SLCO5A1 BCKDHB ITGA1 ANKRD6 RAPGEF4 PLA2G4A GIMAP8 CEP131 ABHD5 SCIN LHFPL3 SCFD1 ZFAND1 DPY30 CAPZA2 CGN POLQ GALNT2 GDPD5 GIGYF2 BEND3 NR4A3 PIGV TEX2 PTCHD4 SLF1 SP4 EIF3A BIN3 DGKZ KALRN ANKRD44 TCTN2 SPIDR MICAL3 GNB5 STAT1 PRSS51 NT5C2 METTL18 MLLT3 ZNF518A ANGPTL4 TBXAS1 CCNI ETV6 RAB4A DNAJB11 MYH7 OSBPL9 UHRF2 AHCTF1 HERPUD1 POLR1F CHAC1 FKBP15 ZNF710 ACO1 COX5B NF1 ZSWIM1 SCN4A NEK10 B3GALT2 CORO2A NFKBID ABI3BP IGF2BP2 NR2C1 CWC22 KCNK1 TLL2 RBM6 UACA MAML3 PRDM4 TRAPPC9 NFX1 CD300LB TMCC1 SRSF4 GALNT10 ZKSCAN3 HDGF TNFSF4 RERE TTPAL FBXL13 FOXJ3 PDSS2 SLC17A5 NR2C2 LAMTOR5 MAP2 FAM78A UBE2H C6orf62 TP53BP1 NDRG1 CTNNB1 TBC1D15 SPTLC2 CDC73 PPFIA4 HSPBAP1 EIF4G3 ODR4 FN1 CADPS2 HIVEP3 PXT1 TMEM9B SULF1 NAV3 LARP4B PHOSPHO2 HAS3 DSTN TIPIN NTN1 UBQLN1 SHANK2 KAT14 RASA2 CWC27 SIRAL1 SLC8A1 LY75 ITGB5 NPC2 RNF216 BBS4 JCAD DPY19L1 TTC7B TRIM24 RHOB BARD1 TNFAIP8 YIF1A RRAS2 RALGAPB LY96 ZNF416 OCIAD1 MCF2L2 CAPZA1 TNRC6B HM13 RMND5B RASA1 TNFRSF19 MYO1A RTCA FKBP3 SLC25A12 PDS5B SNX24 ZNF254 GOLM1 LHPP GORASP1 SCNN1B ETV3 NEB GSTM4 LYST PCM1 KMT2A PPP3CA CTTNBP2 CNOT3 MECR SYCP2 KIFC3 ADAM9 FBXO16 TBC1D5 LAPTM4A UTP4 ARL15 GRAMD4 ZNF827 FMN1 ADAMTS6 RNASEH2B SENP8 EP400 STON1 TDRD7 RND1 TMED3 IRF6 SLC28A2 NEMP2 NLN ADAMTS12 IL17RC PARP8 PLK4 MPP7 METTL16 STON2 FGD6 TAF2 RAD52 ADGRD1 RELL1 BAZ1A CCDC15 CDKAL1 GNL2 TMEM67 CAND1 KAT6A ZCCHC17 FAM184B UFM1 ITIH4 HDAC4 ZNF274 NFKBIA PLAG1 LDLRAD4 KLHL2 CPXM2 RNF180 IARS2 WDPCP GSE1 FBLN5 MORN4 UBE2Q2 VPS13C C6orf132 DNAJC13 ECHDC2 CCDC85A MICU2 ABCC4 RIN3 IFT88 CHSY1 SPNS2 AXIN1 TRAM2 ANKDD1A PABPC4 EIF4E CDK17 SELENOH MAPK1IP1L DUSP10 NDUFA10 NBAS PRRG4 ZFR CTSZ SRPK2 SRPK1 JADE2 HEATR5B MTHFD2L RAB1A TGS1 MAPRE1 NOL11 ITGAM ZFAND3 RAD51 DHRS3 PLA2G4C THOC7 OSBPL8 NET1 NHLRC2 FBXW2 GABBR2 RNF17 KIF3A FAM120A SLC40A1 IQGAP2 EVI5 VWA3A PLBD1 SNAPIN DTNA ZNF684 DUSP7 GBP7 LHFPL2 BANK1 BTAF1 GIPC2 PRCP GRM4 PNPLA8 EMILIN2 EML1 SMKR1 GCA GLRB COX15 ARID2 DCAF5 PPP1CB MKLN1 DEPTOR ANKDD1B PRAM1 SLC41A3 AGK CEP57 MMP7 TBC1D7 DIS3L2 ZZEF1 MTA3 NDUFAF2 FHAD1 UBTD2 SPTLC1 GLIPR1 TCAIM AK5 TMEM9 ISLR2 SLC45A4 SKA1 LDHC PCNT SLF2 KDM5B SUPT20H YBX2 ZNF280D TNFRSF1A YLPM1 GNG12 TSGA10 MEF2A PSPC1 CKAP5 HIBADH TMEM87B SNAP91 ZBTB5 ADCY7 PAPOLG ENDOV STAT4 HSPA12B IFRD1 PLXND1 LCOR KIF18A METTL2A CLSTN1 CLASP2 TNS1 SH3BGRL2 PEBP1 TBCEL SV2B MRPL42 DGCR8 JPH1 JAK1 WDR35 SLC28A3 RSF1 RAD18 HIPK2 COBLL1 XRCC2 MYO1B COL2A1 SSR2 CLYBL SRSF8 HSPA5 CMPK1 PRPF40A HLA-DRA TRIM55 RYBP SLAIN2 PGBD5 RBM5 NRF1 CEP350 ATAD2 GALNT14 ALG11 DGKG MYO6 LRRC39 MFAP3L FBXL4 PALLD FGFR1 EXOC5 ZNF615 IMPG2 MRPS6 ARFIP1 RABGAP1L RAB28 FAM20A ABHD17C SNX4 ITK TPCN1 MTERF2 EXOC6 P4HA2 SPEF2 LRP8 MACF1 ATP1A3 IL6 SSBP2 PRDM11 DPYD CFTR TTC39B NARS2 CDK8 TAX1BP1 DHX15 FLT1 GABRB2 PKN1 GSTCD PAQR3 KANK3 USP53 ATP9B TNFSF8 VPS13D FBXW4 TNFSF14 WDR26 TMPRSS6 RAPGEF6 LIN28B RWDD2A ITGAV ST3GAL4 C2CD2 CAMSAP1 SRD5A3 ENOX1 JAZF1 DCLK2 KSR2 TTC8 CBX6 KLHDC2 DNAJB9 SLC12A5 ARHGEF28 GATAD2B RASA3 UBR1 HMGCL COMMD1 SEC23B CCDC186 ACAA1 UTP6 QRICH1 EEPD1 HS3ST1 NRXN2 NAB1 FANCL SYK GMCL1 EGLN3 ST3GAL3 NID1 DCAF1 NOA1 TBC1D22A ZNF585A ZNF641 PKP2 AGO4 PXYLP1 LRRC1 EIF3E ATXN7L1 NFIB UBL3 GYG1 MXI1 SMG6 SUV39H2 MCTP2 NR5A2 GBF1 USP31 SACK1G HELZ KLHL32 SIPA1L2 LRPPRC PLXDC2 ACSL3 DNAJB4 ATF7IP2 KAZN SGO1 MATN1 SLC4A10 OSBPL11 SLC37A3 CD247 CLVS1 LMOD3 MYO5A SDCBP MYSM1 KMT2C CD9 UCHL3 ZAP70 C1orf198 MTMR6 CNEP1R1 CARD11 NUCB2 FTO LPCAT2 KAZALD1 FXR1 GTF3C1 C14orf93 TEAD1 THADA IL23R PM20D2 PSMB7 CNOT10 TLE6 DRC9 AKAP19 MAN1C1 CEP41 PHC2 SERINC2 MAP2K1 CMKLR1 PPHLN1 SAMD4B UNC50 KIF2A MTOR NKAIN1 ST6GALNAC4 SLC26A8 RBPJ DOCK10 RHOG ATP10B LTK WSCD1 SPACA9 SLC25A24 KDM5A HSPA6 ABL1 ASS1 RNFT2 LARP1 YTHDF3 LILRA2 TANGO6 COPA METAP1D RPS6KA2 MYEF2 FBXO36 LIN7A NETO2 SLC39A9 TENM2 MYLK MRPL1 SLC37A1 PSMD11 CLCN3 ETS1 DTWD2 TSPAN3 PLXNA2 FRYL PRDX6 COX10 FCHO2 ALOX15 LIPC ZNF224 SMIM38 KIAA0825 TSR1 MTMR14 PPARGC1B IMMP2L TBX19 SEL1L3 PIPOX INTU KLHL42 CXCR6 SYBU SETBP1 TFCP2L1 TMEM106C PRMT3 PECAM1 SDC2 VWA3B NR1I2 EID2 ITGA5 TFDP2 ARHGEF26 RPS6KC1 ZNF184 FGGY KBTBD11 KCNN3 NIT2 SRXN1 LRRC34 HLCS OSCP1 LIMD1 ABCC11 DOCK8 LRRIQ3 CCDC3 SOX10 GSN DPF2 CTSC FJX1 IFNLR1 FBXW7 RIOK3 TNS3 SORCS1 PPP1R12B CD47 ELMO1 GRIN3A CHST14 NT5DC3 PTPN13 TGM2 DHRS7B TMCO4 PPFIBP1 ELL BBS9 RIC1 NMT2 RAB22A SCAI ATF7 GAD1 GAS7 ORC5 PI4K2B IKZF5 OASL CWF19L1 S100A11 RAD54L2 RNF169 MVB12B PLPP1 TSPAN33 HEMK2 PTPRM SGO2 TOM1L2 HSCB SYT2 ZCRB1 NUDT3 NEGR1 MCMBP LEAP2 CCDC171 ZNF654 DPF3 MCL1 KCNQ5 CAMTA1 TMOD1 ZNF557 PDE7A PSMB2 DNAH10 LUC7L GALK2 RAD51B ZC3HAV1 HERPUD2 DCTD SEC31A IFT81 SAXO6 CRY2 NCAM1 TTC7A POC1A IL31RA TOP2B HELB RGS16 PRDM2 STIL ADGRL2 SMPD1 CTH SFRP4 PRR5L HADHA ZFYVE26 FEM1C MCFD2 UBLCP1 MCC ASCC2 GUCY2C NEDD4 IL18R1 ARIH2 STOM HMCN1 LTBP1 HJURP AURKA HERC6 ACTR5 SGCD HMBOX1 FRMD3 GTF3A PAK1 HPCAL1 NRG2 FBXL5 TGFBR1 HRH2 BCAR3 CPSF1 ESCO2 FBXL19 ISL2 DCDC1 DCUN1D3 TRABD ADAMTS16 PPP5C CCR3 UBFD1 CILP PIP5K1B SIDT1 YPEL5 CCDC142 CCDC102B WNT10A KIF11 MYLIP MAP4 MAP2K5 IQUB UVRAG OSBPL10 PEAK1 NUBP1 FER SMCO2 GAS2L1 AFDN SCUBE3 CHTOP SRGAP1 PNKD STYX NAT1 ARID3B CNTNAP2 SCN8A WDHD1 PRPSAP2 MFF SLC22A13 KIT ZNF568 SLFN5 SLC35E3 SPATA6L NPHP1 ALAS1 BIRC6 PTPRR IFNG GALNT1 CLPTM1 NAGK SDK2 CLCN6 ATP6V1C1 VCAN TM9SF3 DYNC2H1 TBC1D2B YTHDC1 UROD SLC9A9 CLSTN2 TMF1 CHPF2 GNB1 KIAA1958 PIAS1 FHIT NDUFAF1 CAMKMT TTC12 KLF12 RSRC1 ITGA6 ZMYM4 LEKR1 FARP2 PLAAT3 CD2AP PLCH1 PDE4D FAM78B SMC3 HECTD2 JAKMIP1 TMEM132B GADD45G NCOA5 CACNA1E NPHP4 IPO7 WASF2 TMEM135 GRM8 OPRL1 IFNGR2 GPC6 DYM SYCE3 SMPDL3B NCOR2 PSMD5 MARCHF5 PARD6B NFATC3 PHACTR1 RGS9 ARAP2 COPG2 ZNF800 LMAN2L BTG4 NTNG1 SMG5 ADGRV1 TCF12 SLC41A2 KIAA0319 NCKAP1L YIPF1 PDCD11 UBIAD1 ZNF507 ZNF148 NIPBL FBXW11 KMO KLHL20 LRFN4 SYS1 RHEX KCNQ3 WWOX PPP4R3B B9D1 AKT3 GLCCI1 UNC13C TMEM68 RIN2 TIAM1 EPSTI1 MDN1 PANK1 HACD2 ALG14 GTSF1 SFI1 TOR1AIP2 AKAP6 SNX30 INPP4B MR1 FAM168A TMEM154 ULK4 PLBD2 SF3B1 MKRN2OS FARS2 GLG1 CAMK1D ITGAX NUP153 FCER1G SECISBP2 GOLPH3 ZNF35 IVNS1ABP C12orf75 LSAMP CCL5 CHRNA5 APBB2 ALDH1A1 DNMT3A ANK2 PDE4B STPG1 PEF1 MAPKAP1 STX8 HHAT RPS27L PDCD1LG2 TMCC3 USP40 URB2 IL15RA GGCX RASSF5 VPS13A PTPRD GRIK4 ACBD6 UCHL5 TLE4 MEIS2 CMSS1 FLOT1 C1S LRRC69 CNST NEURL1B GOLGB1 MXRA7 TP53INP2 RAB18 DCUN1D4 CBL INSC PTPRZ1 USO1 ZMYND8 RINT1 PBX3 ATP13A3 CANX SCAMP1 CEP112 UBTD1 UBE2W ZNF529 KLHL31 LCE1C NGDN ARL3 RARS1 CAMK2D MAPK14 MAML2 ERLN FNDC3A KLHL5 NFE2L3 ACVR1 IQSEC1 STRIP2 FBN1 LGSN TMC3 GPR63 CCDC80 BLCAP NAA35 CEP120 RAB8B RAD21L1 RBFOX2 NUDCD3 CTNNAL1 MAP2K6 MBNL2 NEO1 ZRANB1 TTC23 VAV3 EEF1A2 EXOSC9 EXOG LRRIQ1 EMSY LYRM2 AGBL4 ITPR1 SRBD1 SARDH TRNT1 SLC7A1 CUBN TCF15 UBE2E3 GNS DIAPH3 POLB MCUR1 TPST2 MINPP1 PICALM TUBA4A ICA1 DTNBP1 FGF14 TATDN1 LRRFIP1 FRAS1 XPO1 INVS KREMEN1 TMTC3 DTNB MARK3 FAM193A SUFU PLCB1 TMEM106B PSD3 PIGN TCP11 CCDC122 LDHA MAIP1 ITFG1 PHF21A GMPS KRT5 ATR ROBO1 MAVS MTA1 MLNR MED13L PTPRC AMIGO2 GATA4 METTL13 ALCAM MUCL3 SMUG1 SEMA5A BAZ2A PTPRO ZBTB20 CACNA1C BACH1 USP6NL STAG1 SRGAP3 PTS MYBPC1 GRHL3 STXBP5L ZNF106 MIER1 PDZRN3 CELSR2 TSPAN9 RAP1GAP2 PLD3 ELFN2 MINDY3 MUC13 ROCK2 GEMIN5 SCN2A ANO6 VPS54 CHCHD3 POLR3B GRIN2A MED27 DENND1A VRK2 RAI1 RORA SERINC5 ZNF786 APAF1 NYNRIN LRIG1 HMGN4 NDFIP2 BCDIN3D MYO3B ERBB4 BSN KIRREL2 GNPDA1 SPOCK1 NEBL MYBL1 ELK3 HIKESHI TRPV3 PPARG METTL25 TMTC1 NEDD4L DLGAP2 SMTNL1 SMAD4 ZFPM2 TRIM44 VPS45 COQ8A ZNF256 MATN2 TTC21B UBE2V2 MYO5B ECHDC3 TPRG1 PRLR SPAG16 SHF SACK1D CYB5B SLC35D1 PCBP3 FNIP2 SLC47A1 NUP37 SMARCAL1 AEBP2 TMED5 ZNF277 P2RX7 YOD1 FBXO25 PTPRG RASGEF1B RASAL2 SNX33 ZFP90 PHF20 HCFC2 PUS10 ZNF611 ZSWIM6 TMEM182 FYRD1 MTMR9 FGF2 KANK1 GPR161 JPH2 KCNMB3 ROCK1 TF UBE4B ZNF76 HEBP1 ZSCAN20 CDAN1 XPOT SLC38A1 GPAT3 RIC8B SUCLG1 RIT1 USP25 GNAI3 NDST1 ME1 YRDC TMEM74 HMGB2 USP34 LARGE1 PLA2R1 SOS1 MPRIP TTLL11 HDAC9 NCOA2 CCDC14 MFSD2A ZNF423 LHX2 UBAP2 ARTN PRR14 UFD1 UBE2QL1 PDGFC DCPS PSTPIP1 FNBP1L CCNG2 ZDHHC13 PRKAA1 U2SURP KDM3A ZNF671 PLEKHA7 SLC9D1 KMT5B L3MBTL4 TNPO1 TESK2 SON SMARCC1 CCDC71L MRPS33 RAP1GDS1 MAPRE2 MAP4K5 MIB1 ZNF396 UBR2 CEP70 ZNF318 EPB41 BBC3 PRKD3 PHF20L1 MAGEF1 RAB44 MALT1 POLR1E PSKH1 DND1 TCTN3 PCCB ZNF571 ELP3 PPARD PLEKHA5 ZC3H3 DRC7 GLRX3 COL6A6 SPAG6 RFXANK RRP15 ASPHD2 ERC1 RPL24 TBC1D9 SLC35F3 PDE10A INO80 TMEM41A ENDOD1 HECW2 CCP110 NIPAL3 RPS29 NCOA6 STIM1 SCAPER PANX1 GPR37 PDE2A METTL21A TM7SF3 WAC PRKCE TPRA1 SHC3 TMEM208 APBB1IP FRMD6 NFIX BPTF EHMT1 NDUFA12 KIAA1549 THAP8 HPS3 IQCK OTX1 FPGT RGS22 SNTB2 NR3C2 NPL SORBS1 TRAK1 FBXL7 GPX7 ARIH1 EXOC1 SPTA1 AP4E1 ZNF565 ECE1 AKAP13 GPNMB TDO2 VAV1 B3GALNT2 NCALD EXT1 DOLPP1 RUNX2 CSNK1G1 ZFC3H1 MEI1 KLF15 SMC6 KIF3C ATE1 GLCE FDXR TGFBR3 LRPAP1 XYLT1 RNGTT NABP1 SND1 RNLS CHD7 FBXL3 IL15 TACC2 CYSTM1 TTC28 CACNB2 TAF4 TMOD2 CERKL PCED1B ATL1 BOD1 SGMS2 TNC ZBTB35 ELMOD2 LRP2 GALNTL6 ZNF235 TAOK3 LAMC2 TMEM8B SLC24A4 TNFRSF9 NUP210 INTS12 GNA12 HIBCH DAPK2 ETS2 ZBTB44 MCTP1 INKA2 ZNF502 PARN VPS13B SLC23A2 GEN1 EYS SEC23A LRRC8D RAB23 ABHD3 FRRS1 TANC1 NXPH4 SBF2 ADORA2A LENG1 CAPRIN1 SFN LIPA MYT1 SLC25A20 RBMS3 VAV2 DPP8 ATF7IP PXDNL PPP6R3 SDAD1 CFAP54 NEK6 EVL FAF1 ZNF609 SLC38A6 VPS41 POLD2 KSR1 PGM3 DIP2B LRP5 POLR1A BEST2 RFT1 ADAM32 GRB10 SLC10A7 P2RY1 LNX1 TSFM RECK PIGU SLC27A1 ATF2 SEMA6A PRR14L GPR155 DUSP16 KIFAP3 PCSK5 TCF20 PJA2 GKAP1 PAPSS1 UBE2N RPA2 LDAH DYRK2 MARCHF1 P3H2 CMTM4 ACIN1 KIF21A CPNE2 DDX10 SLCO2B1 IL12RB2 IL26 GAP43 GABRR2 GNE RCCD1 MTF2 HINT2 CARMIL1 PAN3 KIN MACROD2 DPYS LRRC8A PARP15 AMPD3 SH3RF3 DENND5A ARHGEF37 ERICH3 SYTL2 KIF6 LRRC4C HNRNPR TIGAR LRBA CYP2U1 STARD13 MPZL1 STAMBP OTUD3 KCMF1 MAPK6 ATXN2 CPNE1 FOXP4 PRKAR2A ZMAT3 PLRG1 CPSF2 RASGRP3 TLR3 KIZ TBL1XR1 PAH CHST11 GART ANKS1B ZNF354B KCND3 PTPN3 TLE3 RBM34 NME7 RNF14 GLT8D2 PRKD1 NCOA1 DGKI RASSF8 SNRNP40 C9orf85 ATG7 ASAP2 MED12L DCUN1D5 ST7 MNAT1 LMOD1 ZNF582 TNIK QPCT PLEKHA1 DNAJC6 OTOGL SLC9A1 MMRN1 RTN1 GAB1 ZNF334 SPATS2 HSD17B4 ASCC3 KIF26B PSMD6 PLA2G12A SEC61G PPP1CC UBE2D3 TMEM161B MATN4 RP9 HSDL2 PABPC1L SLC60A1 IL17RD TRIP12 WDR7 ATP8B2 SMYD3 FERMT2 DNAJC21 KLHL29 NUDCD1 CNOT6L PINLYP XKR9 SRP54 IL1A SMYD2 SLC44A5 SULF2 PRDX1 GRIA4 TMEM43 KDM2B SSBP1 FBXL22 COMMD10 SAMD11 ZNF366 MAN2A1 ANKRD17 FHOD3 AGFG1 GBE1 SPTB COPS2 MAPRE3 KDM2A LLGL2 DNAJC19 LACTB USP15 EXOC3L4 SCFD2 IFNAR1 MNDA NAP1L1 ARHGAP26 ATP11A CNOT2 AKTIP TIPE3 TMEM45A FBXO10 SRSF11 MYO16 VPS4B MEGF8 SASS6 ITM2C FZD8 C19orf12 MAST2 SSBP3 JKAMP MCPH1 ASTN2 PHF14 MRPL3 RSL24D1 KLHL7 PAM NRG4 GGA1 STARD3NL MRS2 SMCO4 PLSCR2 ARMC8 FUBP3 TMEM127 SDE2 MPZL2 CLSPN EDN1 KCNJ9 NEK7 RILPL1 CDC14A KIRREL3 PDE1C DLG2 ZNF236 SLC38A9 FRMD5 TUBGCP4 LPGAT1 ARID4B TMEM266 RBMS1 NDUFA5 HELLS USP13 CHPF WDFY3 PIP4P2 OSBPL3 ST6GALNAC5 CACNA1D IRS1 CEP170 TRIO ZNF407 TMEM245 PPP1R12A FUT8 GARNL3 PLCL1 ASIC1 VEZT CCDC66 RNF121 LTBP2 THAP6 ZDHHC3 LMCD1 MYH6 OLA1 APLF HECTD4 KCTD16 GGH FRS2 PREP AGBL3 PITPNC1 USP14 PTCD2 GCSAM DSCAML1 CTIF INTS7 EVI5L ZNF704 PRSS12 GMDS CLASP1 IL19 YTHDC2 C1QTNF6 PBRM1 NAMPT YES1 LPIN1 KIAA0232 TDRKH ETAA1 SREBF2 MLLT1 PLEKHG3 PPM1H GEMIN2 RASGRF1 CHCHD6 ACOX3 PCCA NDEL1 NNT ZNF367 PRRC2B C2orf81 GSS CSMD1 STK3 PHKB GADD45A PARD3 FBXO3 FIP1L1 ANKK1

Column: media-2.xlsx-Table_S10-Table_S10_Genes_significantly_differentially_expressed_in_response_to_each_treatment
Genes (972): DNAJB1 SLC39A14 CDK5RAP1 COA4 TSR1 PIK3CG SLC25A22 PLAA PFAS URB1 TMX4 LDLR NOC4L MSMO1 TGIF1 ZCCHC8 WDR77 MTHFD2 RSRP1 HIVEP1 FHOD1 HJURP FEN1 FSTL3 NOL8 NAP1L5 NIP7 SEC23IP SLC31A1 KLF16 ATP2A2 TMEM42 CYB5B CUL1 SLC1A5 FKBP5 HSPH1 TMCC2 U2AF1L4 GNL2 FUBP3 EIF1AD CRBN HERPUD2 FBXO32 JUN ZC3H6 DNTTIP2 PSMD12 BRAP SOCS1 BICRA CORO1C PNP AHCYL2 SLC41A2 TCP1 DNAJA3 GKAP1 ADM2 MANF FBLN5 POC1B TFDP2 TRPM7 ZFAND3 E2F1 CDKN2AIP ZNF688 ZNF33A HYAL2 OGFR SURF6 RAP2A TOP1 SC5D HMGCR WDR43 CHAC1 POLR3H GATAD2A ATXN3 TTBK2 GPR155 EMG1 NARS2 CCNF PIF1 DNAJC18 FRAT2 HPDL LARP4 APH1B CYP1A1 NLK SDF2L1 CYTH2 STK16 GGPS1 RNF26 ILRUN CHRNB1 RRP15 MEX3C ELK3 MAK16 UMPS DNAJB11 RCBTB2 CBR1 SLC9A9 PNN ELP1 TRIB3 TGS1 DDX18 LSM6 AMFR EXOSC2 TMEM177 AURKA OSBPL2 FTSJ3 RNF122 SKP2 GSPT1 TTC9C TP53INP1 PCYT2 ATP6V0A2 NOL10 BUD13 HNRNPU IFNAR1 BBS12 PPP1R8 MACO1 PSAT1 DDX10 LNP1 MOB2 TRANK1 GDF11 PPP1R15A SPCS2 JOSD2 DYNLL1 LARP1 WDR74 DELE1 PDCD2L FBXO8 UBE2S CSK H2AC6 TBC1D15 POTEH POFUT2 INCENP UBXN6 ACSL3 KLHL24 TASOR2 PSMD11 ELMOD3 RGS14 SLC25A17 PRG2 UBIAD1 ZNF143 DHX29 DEDD2 PFKM FLI1 SUN2 PCMTD2 SPECC1L E2F4 ZNRD2 CENPA USP21 TIFA SCFD2 MAGOH HSD17B11 MTPAP TESK2 NCDN EIF2B1 COLGALT1 PYCR3 TRA2B NOLC1 MAU2 SLC26A6 UBE2C EPC1 CAPS BOP1 CLK4 SH3BP5L GOLGA4 HNRNPF SOS2 AMPD2 PPP1R14B SPOUT1 RAD54L DTL RCL1 MARCHF8 GMPPB XRN1 RASSF1 SACK1D UBE2M ZNF862 ANKS3 PDXP TROAP GPR137 YTHDF2 NAIF1 SLC7A1 PNRC2 PER2 XPOT DDX46 BTN3A1 NIPAL3 PHF1 STARD4 THAP3 ATG9A GPR19 RCC1 DHCR7 SLC25A33 CARD8 CDC25A DNAL4 USP10 ZFP14 MSH6 ATF4 TCERG1 NUP93 RNF19B ATAD3A AKAP8 SLC20A1 DAPP1 CBLN3 HMGXB3 IFRD1 CTDSP1 KIF14 ZNF689 METTL25B AUH CCNDBP1 VAMP4 CCDC51 POLR1F CD38 ITPKC PRX RBM4B TMEM156 PCYOX1L GEMIN4 MXD4 CPSF6 TP63 UTP25 NOPCHAP1 GTPBP2 ATG14 BMF METTL13 RPIA ZNF621 SET MCM10 LEMD2 PUM3 DHX33 RETREG2 ZNF584 ABHD4 OGA UHRF1 PMPCA PDE12 CNNM3 TMEM79 URB2 UNC119B MRPL18 RUVBL1 NCLN ADTRP DIMT1 UBXN2B CCDC47 CARS1 ABCD4 YPEL1 GAB1 EIF2S1 CDCA8 PPAN KCTD21 STIP1 MCM4 GEMIN5 NR1H2 OSBPL9 MVK STC2 BRD9 RIOK1 RBM25 SLC39A13 STX5 HOMER1 NOP16 DDX56 ZER1 LYAR CBLB ZBTB22 HEATR1 C11orf68 BROX RARS1 SEC23B ABTB1 SECISBP2L WDR46 SWT1 ADNP2 NOP58 DNAJC5 TRMT6 PNISR CTU2 ETF1 PLEKHM3 FKBP4 RRP1 ODC1 RIPOR2 NAA15 CDC25C ACVR2B PAN2 POLR3G TMED1 EXOSC7 TRMT2A PCNX4 MPHOSPH10 ALPK1 SRF SF3A3 FAM86B1 VEGFA DHX36 EIF3J PDP2 KCTD2 KARS1 CARF WIPI2 FUS KPNA3 SLC38A9 DNAJC11 NOC2L BACH2 POLR1C SIRT3 SEH1L DDX28 TLR9 INHBE LETM1 G3BP1 SYF2 GTPBP4 KAT14 RPP25 ZNF202 DDX42 TMEM201 EIF3D ZMYND19 METTL1 DCAF8 ZNF524 KNOP1 MLF2 CCNG2 ABT1 TAF8 CARNMT1 CHIC2 ABCE1 PMM2 USP14 AP5Z1 TES NTMT1 ZNF740 TANK TWNK NOP56 THUMPD3 EIF2D DDIT3 TOMM22 FBXO9 TTC22 PINX1 ING4 UBE2G2 WDTC1 TMEM267 PDSS1 HSD17B12 RBFA FDPS DCLRE1C UCK2 NOM1 TM7SF2 C11orf24 BORCS7 PCIF1 TCAIM TOM1L2 SLC9B2 EIF5B GRWD1 SLC44A1 BTN2A2 SLX9 ATG2A CCNB1 PA2G4 PRMT6 TCEANC2 HERPUD1 CDK17 GPATCH4 TEX10 RRS1 SLC6A9 ACAT2 CHD2 NSUN2 PANK3 EI24 VIPAS39 TDG HDAC1 PRMT2 HMGCL IKZF5 CLK1 ADPRM CYB5D2 MFAP1 ZSWIM4 FBXL3 CCNE2 NUSAP1 MAF1 MC1R SMIM3 PDF HYOU1 RNF44 PIK3IP1 FGD3 TMEM120B DCAF11 CCDC71 SLBP EIF4A3 ELF2 AIDA IBA57 DNAJB2 TBCEL NVL PRMT5 BBS4 YIPF1 CCDC32 PCK2 MPI DHX30 CFLAR UBE2H NAXD APLF HMGCS1 TCTA FAM13B DDN PUS7 ZNF707 ZFP36L2 USP36 TSSK6 SESN2 NAA25 CDCA3 SRSF2 YPEL5 BTN3A3 EIF5 CDKN1B MTHFD1 SRSF3 PPRC1 ZNRF2 CENPE SCYL2 KDM8 RFX1 TUBB4B ANKLE1 BRI3BP ASB7 DHX37 RNF13 PBXIP1 MTMR3 MRPS34 HSPA4 EWSR1 RAB1A SLC38A2 PLEKHA3 MOB3C SQLE KLC4 MBNL2 PNPLA8 COQ8A UBR2 WDR19 TTC32 FRAT1 XRCC5 SPAG5 N4BP2L1 CSNK1G3 MIA2 OGDH NPC1L1 AK3 KIF23 SYNCRIP PIK3R5 C2orf68 BAG2 ATG13 NAA60 NANP NCBP1 MYBBP1A PIK3CA TRIOBP GSR HSPA5 FDXACB1 MECR DNASE1 RABIF PDRG1 KIF2C FAM8A1 PES1 VAV1 PINK1 PPAT DHX57 MAT2A UTP4 ZNF622 DNAJA2 PDCD11 BTN3A2 SERINC3 MRTO4 CLCN6 POP1 PTPN6 FZR1 LRRC37A2 KIF20A TFB2M RABEPK TIGAR SAP30L NR1D2 SHQ1 CDC20 MTCH2 GORASP1 CAB39L NATD1 DDX27 API5 PCMTD1 CD55 ZBTB10 EXO1 PDIA4 SLC25A11 TSLIG3A LRRC2 RASGEF1B NUFIP1 MTDH OSER1 WDR36 YIPF4 KIAA1191 SEPSECS PNRC1 POLR1A UTP20 INPP5K CEBPB SLC25A32 KIAA0586 CLBA1 PAN3 IMP3 ZFAND2A POLR1G ZNF277 IL17D EVI2B IP6K1 MIS18BP1 SPPL2A TOE1 RB1CC1 SLC7A11 PSRC1 MBNL1 JMY KLHL8 CCNE1 CALCOCO1 ZNF671 TCP11L2 LETMD1 FDFT1 TCOF1 SLC29A1 ZSCAN26 NUDC ACAD9 ADIPOR2 PELP1 NOP2 NAT10 CCDC121 BMS1 RFX3 HNRNPD MRPL17 DUSP19 CCDC86 ZNF593 NUP153 HSP90AB1 DCTPP1 CYREN POLR3K RDH13 CTDSP2 RNF41 TTC31 ABCF1 PHF21A CDV3 SMG5 FBXO7 RRP8 HNRNPAB ICMT BAZ1A CGGBP1 TOMM40 LRP8 NUP160 SLC3A2 PDIA6 RNF138 THADA ARSK TMEM80 SERBP1 JMJD6 JPT2 FARSA H2AX ARHGAP19 ST8SIA4 RRP1B SRRM1 AZI2 ALDH1B1 TMEM97 SEMA4B CEP135 NAF1 ZNF33B PIERCE2 PPCDC SMG9 RGS1 SLC5A6 NXT1 IRAK2 TPX2 CSRNP2 MRM3 CIAO1 U2SURP RAB3A HELQ PARP11 BORA SOAT1 ITPRIPL1 GTF2H3 SH2D5 SLC7A5 TTC21A MFSD11 NR4A2 VLDLR TRMT1 C6orf62 AIM2 UBALD2 RRP9 GNB1L MVD ZFYVE1 PALB2 RNF10 UBP1 NOP9 SLC25A26 SLCO4A1 KIFC1 ARHGAP11A ISG20L2 B3GALT4 LRRC41 PPARGC1B DNAJC17 ARPC5L BTD PUS1 FOXRED2 SMIM7 LMBR1L TMEM140 PLA2G6 ULK1 MPV17L2 GRPEL1 STRAP MXD3 CAMKK2 MLEC IP6K2 CCNB2 MAFK PIGV POLR3B MAPK7 PRPF19 CALR TRIP13 RAD21 IFT20 UHRF2 BKGD NUCLEOLIN SNRNP40 CDKN2D STK38 PDE4B HSPA8 ATF7 CCDC85B SLC35A5 C22orf39 SLC29A2 PTGES3 BYSL CDK4 TNF DDX55 TEX261 BBC3 NEK2 DHX9 KANSL3 RFFL TXNRD1 CLUH BEND3 ALYREF PNO1 CCPG1 TOMM70 CREBRF GPT2 TRMT1L FARSB KIZ SLC43A3 RICTOR ZBTB44 INSIG1 GMPS KLHL2 APPL2 MAT2B BSDC1 ATF3 C14orf93 RASGRP3 SLC44A2 ABCG1 DNAJB9 ARHGEF39 ZNF775 ANKRA2 ZNF490 KIFAP3 DHCR24 USP3 EAPP ETV6 PIM1 FUZ L3MBTL2 COX19 FASN QTRT2 OARD1 PPIG ZPR1 ZNF211 HSD17B7 PRPF4 SLC19A1 EBNA1BP2 PPP2R5C NAA50 ZNF195 IL10RA DEPDC1 CREBL2 ZNF322 HMOX2 SMAP2 PNPLA2 KLHL18 HBP1 SCD PSEN1 TTLL12 SMAD4 LEPROT RNF170 ZNF76 PPOX CEBPG FADS1 PLK3 IDI1 LCMT2 PAIP2 CEP120 TDP1 ABCF2 ACAD8 KDM4A DYRK1B KPNA2 WDR12 NUAK2 DDX31 PSMD1 DNAJC2 RUMY1 RBM12 ANKRD13A C8G MYH6 TRPC4AP RRP12 PRMT7 WDR48 CCDC7 CRELD2 CTPS1 DLGAP5 YIPF3 RGS2 CILK1 EIF4G1 FLVCR1 CCT5 CENPF INTS5 MRPS26 UTP15 POLR1B TMEM167B ZC3H10 PTBP2 SLC20A2 GAR1 MARS2 MTAP PRC1 BRD8 BRIX1 CTNNBL1 RXRB XPO5 PLK1 TAPT1 ERG28 AGO4 IPO7 CEP128 SRSF7 TUBA1B CAPRIN1 KLHDC2 TFAP4 NOL6 RRP36 GARS1 ZBED5 PIK3C3 IPO4 TRAF5 CDCA2 UTP11 SURF2 AHSA1 UTP3 FERMT3 EIF3B
